Paper: PMC12354888 (part 4 of 4)
Gene lists read by software from the paper's tables and supplementary files (Rummagene). Names were converted to human gene symbols, whatever the organism studied; row order is not kept.

Column: 41467_2025_62995_MOESM6_ESM.xlsx-Figure_3H-Overlapped_genes_196_genes
Genes (176): ACTA1 AFAP1 AFAP1L2 AHR ALG10B ANGPT1 ANGPTL4 ANKRD36C APBB2 ARAP2 AREG ARRDC4 ARSJ ATP8B1 BAG2 BDNF BDP1 BIRC3 CACNA2D1 CAV1 CAV2 CAVIN2 CCDC50 CCDC71L CCDC88A CCDC9B CCIN CD200 CD274 CDK6 CEBPD CEP126 CHML CLDN1 CLDN2 CLMN CREB5 CTF1 CXCL10 CXCL5 CXCL8 DENND3 DGKH DHRS11 DIXDC1 DMAC2L DNAJA1 DNAJB4 DOCK5 DYNLL2 EGR1 EHHADH ELL2 ELMO1 EMB ENOX1 EPPK1 EREG ERO1B ERRFI1 F3 FAM241A FGF1 FGF5 FHDC1 FLNB FOSB FOXL1 GABRE GARNL3 GBP1 GBP3 GHR GLIS3 GRPR HCFC2 HMBOX1 HSPA1A HSPA1B HSPA2 HSPA8 HTR1B IL6ST IL7R IRAG1 IRX3 JCAD L3HYPDH LBH LGR5 LMOD1 LPP LYPD6B MBNL1 MICU3 MINDY2 MOSMO MTMR11 MYBL1 MYCBP NADK2 NEK7 NFAT5 NFATC2 NFE2L3 NHS NRG1 PABPC4L PAK3 PAPPA PAQR5 PDCD1LG2 PDK4 PDLIM5 PHLDB2 PI4K2B PLCE1 POTEF PRKAA1 PRKAA2 PTGER2 RAB23 RCAN1 RIN1 RNF141 ROCK2 RPE65 RPH3AL SCN2A SCN8A SEMA3C SH3D19 SH3RF2 SHROOM1 SLC16A14 SLC16A7 SLC30A8 SLC35G1 SLC43A2 SLC8A1 SNX10 SORBS1 SPCS3 SPEF2 STX12 STX1B SYNPO2 TANC2 TBC1D19 TBC1D4 TBX18 TCTA TEAD1 THBS1 TMEM106A TNFSF10 TNS1 TRA2A TRAF1 TRIM56 TRPC1 TTC12 TTC14 TTC39B TTLL7 TXNIP UHMK1 USP53 VCAM1 WNT5A ZBTB42 ZDHHC21 ZFC3H1 ZNF33B ZNF780B ZRANB2

Column: 41467_2025_62995_MOESM6_ESM.xlsx-Figure_3H-Only_in_Down_by_Aβ42_after_priming_in_APOE4_astrocytes_1379_genes
Genes (1314): A2M ABCB1 ABCC3 ABI1 ABLIM1 ABLIM3 ACER2 ACKR3 ACOT9 ACOX3 ACTA2 ACTB ACTBL2 ACTC1 ACTG1 ACTG2 ACTN1 ACTN4 ACTR2 ACTR3 ACTR3B ADAM12 ADAM19 ADAM9 ADAMTS1 ADAMTS10 ADAMTS12 ADAMTS15 ADAMTS16 ADAMTS5 ADAMTS6 ADAMTSL1 ADAMTSL5 ADCY7 ADM2 ADSS2 AHNAK AIDA AIF1L AJUBA AKAP5 AKIP1 AKT3 ALDH1A3 ALDH1B1 ALDH1L2 ALG14 ALPK2 AMIGO2 AMOT AMOTL2 ANK3 ANKH ANKLE2 ANKRD1 ANKRD52 ANO4 ANOS1 ANTXR2 ANXA1 ANXA2 ANXA3 ANXA5 AOPEP AOX1 AP3S1 AQP1 AQP3 ARB2A ARF4 ARHGAP31 ARHGAP36 ARHGDIB ARHGEF10 ARHGEF19 ARHGEF25 ARID5B ARL10 ARL15 ARL17A ARMCX2 ARMH4 ARPC2 ARPC4 ARPC5 ASB1 ASB9 ASCC3 ASL ASNS ASPHD1 ASXL3 ATF3 ATF4 ATG10 ATG4A ATL1 ATL3 ATOSB ATP10A ATP10D ATP13A2 ATP2C1 ATXN1 AVEN AXL AZIN1 B3GNT8 B4GALNT3 B4GALT1 B4GALT2 BACH1 BACH2 BAIAP2L1 BCAP29 BCAR3 BCL10 BEND6 BGN BMAL1 BMAL2 BMERB1 BMPER BOK BPGM BRWD3 BST1 BTBD10 BTBD3 BTN2A1 C11orf24 C12orf75 C1orf198 C3orf52 C3orf70 C4orf33 C5orf15 C5orf24 C5orf46 C6orf132 C8orf48 C8orf58 CABP7 CACNA1H CACNG4 CADM2 CALB2 CALCRL CALD1 CALM1 CALU CAP1 CAPG CAPN2 CAPZA2 CARD10 CARMIL1 CARS1 CAST CAVIN1 CBFB CCDC112 CCDC117 CCDC126 CCDC186 CCDC3 CCDC80 CCDC81 CCDC92 CCL2 CCN1 CCN2 CCNC CCND1 CCPG1 CD151 CD2AP CD44 CD55 CDC42 CDC42EP1 CDC42EP3 CDC50A CDCA7 CDH10 CDH2 CDH3 CDH6 CDK15 CDK7 CDKN2B CDR2L CELSR1 CEMIP CEMIP2 CEP112 CEP120 CEP57L1 CEP85L CFAP251 CFL1 CFL2 CHAC1 CHEK1 CHMP4C CHST1 CHST7 CHSY1 CHUK CILP2 CIRBP CLBA1 CLCF1 CLDN4 CLDN6 CLDND1 CLEC18A CLEC18B CLIC1 CLIC3 CLIC4 CLIP1 CLN8 CMIP CMKLR1 CMKLR2 CMPK1 CNN1 CNN2 CNN3 CNR1 COG6 COL10A1 COL11A1 COL12A1 COL1A1 COL1A2 COL24A1 COL26A1 COL3A1 COL4A1 COL4A2 COL5A1 COL5A2 COL7A1 COL8A1 COL8A2 COL9A2 COLGALT1 COPS2 COPZ2 CORO1A CORO2A COTL1 CPA4 CPNE2 CPOX CREB1 CREB3L1 CRIM1 CRIP1 CRIP2 CRLF3 CRPPA CRYZ CSNK1G3 CSPG4 CSRNP1 CSRP1 CSRP2 CTHRC1 CTNNAL1 CTNND1 CTTNBP2NL CUBN CXADR CXCL14 CXCR4 CYLD CYP27C1 CYP2C8 CYS1 CYTL1 DACT1 DAPK3 DBNDD1 DCBLD1 DCBLD2 DDAH1 DDHD2 DDX21 DEGS1 DENND1B DENND2B DES DGKA DIAPH3 DIRAS2 DKK1 DKK2 DLC1 DNAJB1 DNAJB11 DNAJB14 DNAJB5 DNAJC3 DNAL1 DPCD DPPA4 DPY19L4 DPYSL3 DR1 DRAM1 DRC11 DRD4 DSC2 DSE DSG2 DSTN DTWD1 DTWD2 DUSP1 DUSP14 DUSP16 DUSP8 DYNC1LI2 DYNLL1 DYNLT3 DYSF E2F7 EDARADD EDEM3 EDIL3 EDN1 EEF1A1 EEF1B2 EEF1G EEF2 EFEMP1 EGR3 EHBP1 EHD1 EHD4 EIF2AK4 EIF4A2 EIF4E3 EIF4G2 ELFN1 ELFN2 ELK3 ELMOD1 ELMOD2 ELN ELOVL1 EML1 ENAH ENPP1 ENPP4 ENTPD4 ENTPD5 ENTPD7 ENTREP1 EOGT EPB41L3 EPCIP EPDR1 EPHX4 EPS8L2 ERBB2 ERCC2 ERMN EVI5 EXO5 EXTL1 EXTL2 F11R F13A1 FABP7 FADS3 FAIM FAM107B FAM114A1 FAM131B FAM177A1 FAM199X FAP FAR1 FARP1 FAT1 FBLIM1 FBN1 FBXL3 FBXL5 FBXO22 FBXO3 FEM1B FER FERMT2 FEZ2 FGF7 FGFBP3 FGFR3 FHIP2A FHL1 FHL2 FHL3 FIBCD1 FILIP1L FKBP14 FKBP4 FLNA FLNC FN1 FNDC1 FNDC3B FNDC4 FOCAD FOS FOSL1 FOSL2 FOXD1 FOXS1 FPGT FREM2 FRMD4A FRMD6 FRMPD3 FSCN1 FSTL1 FSTL3 FTSJ1 FUOM GABRA5 GABRG3 GADD45B GALNT1 GALNT13 GALNT16 GALNT17 GALNT3 GALNT5 GAN GAP43 GAS6 GASK1B GATA6 GBGT1 GCLM GDF5 GDF6 GET1 GFAP GFOD1 GFPT1 GFPT2 GJA1 GJB2 GK5 GLIPR1 GLIPR2 GLS GMDS GNE GNG10 GNG4 GNPNAT1 GOLT1B GOPC GORAB GPALPP1 GPAT3 GPC4 GPR155 GPR176 GPR68 GREM1 GRIP1 GSDME GTF2H2C_2 GULP1 GXYLT2 GYG2 HACD1 HACE1 HAPLN1 HAPLN4 HAS2 HBEGF HDAC9 HEBP2 HECW1 HERC3 HHIP HIGD1A HIVEP1 HIVEP3 HMCN1 HMGCLL1 HOOK3 HOPX HOXB3 HRCT1 HS6ST2 HSD3B7 HSF2BP HSP90AA1 HSP90AB1 HSPA13 HSPA5 HSPB1 HSPG2 HTR1D HYCC1 IAH1 IBSP IER3 IFFO2 IFNLR1 IGF1R IGF2 IGFBP3 IGFBP4 IGFBP5 IGFBP7 IGFL3 IKBIP IL11 IL18 IL1RAP IL27RA IL31RA IL32 ILDR2 ILK IMPA1 IMPACT IMPDH2 INA INHBA INHBB INPP5D INPP5F INTS13 INTU IQCJ-SCHIP1 IRS1 ITGA11 ITGA3 ITGA4 ITGAV ITGB1 ITGB3 ITGB8 ITSN1 JAM3 JAZF1 JDP2 JPH2 JUN KANK4 KATNBL1 KAZN KBTBD8 KCNG1 KCNH1 KCNK1 KCNMB4 KCNN4 KCTD10 KCTD15 KCTD4 KDELR2 KIAA1217 KIAA1549L KIF5B KIFAP3 KIT KLF10 KLF2 KLF5 KLF7 KLF8 KLHDC8A KLHL23 KLHL5 KREMEN1 KRT10 KRT16 KRT17 KRT18 KRT19 KRT7 KRT8 KRT80 L1CAM LAMC1 LAMC2 LARP1B LATS2 LCLAT1 LCTL LETM2 LFNG LGALS1 LIF LIMA1 LIMCH1 LIMS1 LIMS2 LMAN1 LMCD1 LMNA LMO7 LONRF2 LOX LOXL2 LOXL4 LPAR4 LPCAT2 LPGAT1 LRP12 LRRC15 LRRC17 LRRC8C LRRC8E LSM11 LTBP2 LUM LUZP1 LYPD6 LYPLA1 LYRM9 LYSMD3 LZTS3 MACIR MAFF MAFK MALT1 MAMLD1 MAN1A1 MAOB MAP3K20 MAP3K7CL MAP4 MAP4K5 MAPRE1 MARCHF1 MARCHF4 MARVELD2 MATN3 MB21D2 MBNL2 MCAM MCTP2 MCU MEAK7 MED10 MED14 MEDAG MEGF10 MEIS3 MEST MFAP2 MFAP5 MFSD2A MICAL2 MICU2 MIPOL1 MISO1 MLC1 MLF1 MLLT11 MMD MMP15 MMP2 MMP24 MMP24OS MMP8 MNMIP1 MORC4 MPLKIP MPP3 MPZL3 MRAS MRPL33 MRPL42 MRPL51 MSN MSRB3 MT2A MTCL1 MTHFD1L MTHFD2 MTMR2 MTURN MXRA5 MXRA7 MYADM MYC MYH10 MYH9 MYL12A MYL4 MYL6 MYL9 MYLK MYO1B MYO1C MYO5A MYOF MYRF NAALADL2 NABP1 NACAD NACC2 NALCN NAT9 NAV3 NCEH1 NCF2 NDEL1 NDST1 NDUFAF8 NECAB1 NEDD4 NEDD9 NEGR1 NEIL2 NES NETO1 NFKB2 NIPAL1 NIPAL4 NIPSNAP3A NKX6-2 NLE1 NMD3 NME2 NME4 NNMT NOCT NOP16 NOTUM NOX4 NPAS3 NPM3 NPR3 NPTN NR4A1 NREP NRIP3 NRK NT5DC2 NTM NTN4 NTRK3 NUAK1 NUDT11 NUS1 NXN NXPH2 NXT2 OCA2 OCRL ODAPH OGFRL1 OLFML2A OSGIN2 OSMR OSTC OSTF1 OTUD6B OXSR1 OXTR P3H4 P4HA1 P4HA2 PADI2 PALLD PALM2AKAP2 PALM3 PAPSS2 PAQR3 PARD6G PARVA PARVB PAWR PCDH10 PCDHB10 PCDHB14 PCDHB3 PCNX2 PCSK7 PDE1C PDE4D PDE5A PDGFA PDGFB PDGFC PDK1 PDLIM1 PDLIM2 PDLIM3 PDLIM7 PDP1 PERP PEX13 PFKP PFN1 PGGT1B PGM3 PHETA2 PHF20 PHLDA2 PHLDB1 PHOSPHO2-KLHL23 PHPT1 PI15 PICALM PID1 PIGN PIM1 PITPNM3 PKP2 PLA2G12A PLAT PLAU PLAUR PLCB3 PLCB4 PLCD3 PLEC PLEKHA1 PLEKHG4B PLEKHG5 PLGRKT PLK2 PLOD2 PLP1 PLP2 PLPP4 PLPPR3 PLS1 PLS3 PLSCR3 PLXDC2 PLXNA3 PLXNA4 PM20D2 PMEPA1 PNMA2 PODXL POFUT2 POLR1E POPDC1 PORCN POSTN POTEJ POU3F1 PPA1 PPIP5K2 PPME1 PPP1R12A PPP1R1C PPP1R2 PPP2R3A PPP4R1 PPP4R4 PRDM5 PRDX1 PRICKLE1 PRICKLE2 PRKAB2 PRKAG2 PRKAR2A PRKCD PRKCI PRMT2 PRPS1 PRR16 PRR5L PRRX1 PRSS12 PRSS23 PRSS33 PRSS35 PSME4 PSTPIP2 PTBP3 PTEN PTHLH PTK7 PTPN14 PTPN21 PTPRF PTPRU PTS PUM3 PURB PUS7 PUS7L PVR PXDC1 PYCR1 PYGL QTGAL QTMAN RAB11FIP1 RAB2B RAB37 RAB3B RAB4A RAB7B RABEPK RABL2B RAC3 RAI14 RALGPS2 RANBP17 RAP1A RAP1GDS1 RAPH1 RARRES2 RASA1 RASA2 RASGRF2 RASL10A RASSF7 RBFOX2 RBM24 RBM3 RBPJ RC3H2 RCAN2 RCAN3 RCN2 RCN3 RECK RELB REXO2 RFTN1 RGCC RGS10 RHOB RHOBTB1 RHOC RHOJ RIBC1 RIC1 RIMS1 RIMS3 RNF128 RNF138 RNF19A RNF217 RNGTT ROBO2 ROCK1 ROGDI ROR1 RPL10 RPL10A RPL12 RPL22 RPL23 RPL24 RPL27 RPL27A RPL3 RPL31 RPL37A RPL4 RPL5 RPL6 RPL7 RPL9 RPLP0 RPS10 RPS13 RPS14 RPS15A RPS17 RPS2 RPS23 RPS24 RPS27A RPS29 RPS3 RPS3A RPS4X RPS6 RPS6KA6 RPS7 RPS8 RPSA RRAD RRAS2 RRBP1 RRM2B RSU1 RTCA RTL1 RTN1 RTN4 RWDD4 RYR3 S100A10 S100A11 S100A16 S100A2 S100A4 S100A6 SAA1 SACS SAMD4A SANBR SBDS SCN9A SCOC SCRG1 SCRN3 SCYL2 SDC1 SDC2 SDHAF3 SEC23A SEC24D SEC61G SEL1L3 SELENOW SEMA7A SEPTIN11 SEPTIN7 SEPTIN8 SERP1 SERPINB8 SERPINE1 SERPINH1 SERTAD1 SERTAD4 SFRP4 SGMS1 SGMS2 SGPP1 SH3BGRL SH3BGRL2 SH3BGRL3 SH3PXD2A SH3RF1 SHANK2 SHOC2 SHROOM3 SIGLEC15 SIPA1L1 SIX2 SIX4 SKIL SLAIN2 SLC12A4 SLC16A3 SLC16A9 SLC1A1 SLC25A14 SLC25A15 SLC25A20 SLC25A24 SLC25A43 SLC2A1 SLC30A7 SLC35D1 SLC35F2 SLC35F3 SLC39A14 SLC4A3 SLC4A7 SLC60A2 SLC66A3 SLC7A1 SLC7A5 SLC9A7 SLC9D1 SLFN12 SLITRK1 SLMAP SMC5 SMIM13 SMTN SMURF2 SNTB2 SNX24 SNX6 SNX7 SOCS3 SORBS2 SOST SOWAHC SOX8 SPARC SPATS2 SPEG SPOCD1 SPRED3 SPRYD7 SPTAN1 SPTBN2 SPTLC1 SPTLC3 SPTSSA SRD5A1 SRF SRI SRSF12 SSPN SSX2IP ST6GAL2 STAC STAM2 STAMBP STAT5B STBD1 STK17A STK26 STK31 STK38L STMN2 STOML1 STRN3 STX2 STXBP5 SUGCT SUSD4 SVIP SYDE2 SYNC SYNDIG1 SYNE1 SYNPO SYT12 SYT8 SYTL1 SYTL2 SYTL4 SYTL5 TAF13 TAGLN TAGLN2 TANGO6 TAPT1 TASP1 TBC1D1 TBC1D23 TBC1D8B TBC1D9 TCP11L1 TEAD3 TEAD4 TENM2 TENT5B TES TET3 TEX261 TFEB TGFA TGFB1I1 TGFB2 TGFB3 TGFBR1 TH THBS3 THSD1 THY1 TICAM1 TIMP3 TJP1 TLCD2 TLN1 TM4SF1 TMA16 TMED7 TMEFF2 TMEM130 TMEM156 TMEM165 TMEM167B TMEM168 TMEM17 TMEM178A TMEM200A TMEM263 TMEM267 TMEM39A TMEM43 TMEM47 TMEM65 TMEM87B TMEM92 TMOD3 TMSB4X TMTC3 TNC TNFAIP1 TNFAIP8 TNFRSF10C TNFRSF10D TNFRSF12A TNFRSF19 TNFSF4 TNNC1 TOR1B TP53I3 TPD52L1 TPD52L2 TPM1 TPM2 TPM3 TPM4 TPMT TPPP3 TPRKB TRAF5 TRAM1 TRDMT1 TRIM16 TRIM36 TRIM55 TRIM58 TRIQK TRNAU1AP TRNP1 TSEN15 TSPAN12 TSPAN13 TSPAN15 TSPAN2 TSPO TSPYL4 TTC3 TUBA1C TUBB3 TUBB6 TUFT1 TVP23C TWF1 TWSG1 TXNDC5 UACA UAP1 UBE2F UBE2H UBE2Q2 UBE2V2 UCP2 UGCG UGDH UGP2 ULBP2 USO1 VAMP1 VAMP5 VASP VCAN VCL VEGFA VEZT VGLL3 VIM VMAC VMP1 VPS36 VSNL1 VWA1 VXN WDR1 WDR41 WDR44 WEE1 WFDC1 WNT5B WNT7B WWC2 WWP1 WWTR1 XBP1 YBEY YKT6 YWHAH YWHAZ ZBED11 ZBTB18 ZBTB38 ZBTB41 ZC2HC1A ZC3HAV1 ZCCHC4 ZDHHC20 ZFP36 ZFP90 ZMAT3 ZNF185 ZNF281 ZNF365 ZNF37A ZNF385D ZNF404 ZNF469 ZNF473 ZNF561 ZNF614 ZNF699 ZNF789 ZNF850 ZNHIT6 ZSWIM6 ZYX

Column: 41467_2025_62995_MOESM6_ESM.xlsx-Figure_S2A-Overlapped_genes_between_Up_regulated_in_Aβ42-treated_primed_astrocytes_and_Down_regulated_in_AD_brains
Genes (258): AARS1 ABR ACACA ACACB ACAT1 ACAT2 ACSS1 ACSS3 ACYP2 ADGRB3 ALDH1A1 ALDH1L1 ALKBH1 AMPD3 ANKDD1A ANKHD1-EIF4EBP3 ANO5 APOE ARHGAP24 ARHGEF11 ARMCX1 ATP6V1A ATP6V1G1 ATP8A1 BAALC BCO1 BDH1 BEAN1 BST2 C20orf96 CA12 CABLES1 CADM1 CBFA2T2 CBR1 CCDC93 CD40 CD47 CELF2 CGRRF1 CHCHD10 CHCHD3 CHD6 CHKA CHN1 CHN2 CHST9 CIART CLCN6 CLTA CLYBL CNIH3 CNNM2 COX10 CPNE8 CPVL CREBL2 CREG1 CST3 CTSL CYP2U1 DAAM2 DBP DDIT4 DHX32 DOCK4 DOK5 DTNBP1 DYNC2H1 EEIG1 EFR3A EIF1B ELOVL6 EPS15L1 ERP29 ESRRA EVA1C EXOC1 EYA1 F10 FADS1 FADS2 FDFT1 FDPS FLVCR1 FMN1 FMNL2 FN3K FOXN2 FTH1 FTL FUCA2 GCLC GGT7 GIGYF2 GIN1 GM2A GOLIM4 GOT1 GRAMD1B GRIA2 GSK3B GUSB HERC5 HERC6 HLA-A HLA-C HMGCS1 HS2ST1 HSD17B14 HSPBAP1 IDH1 IDH3A IFI44L IFI6 IL6R ISG15 KANK1 KATNAL2 KCNMA1 KLRD1 LAGE3 LAMA1 LAP3 LDHB LGALS3BP LIPA MAMDC2 MAN2A1 MAOA MCCC1 MCF2 MDH1 MEIS1 MERTK MFHAS1 MGST1 MIPEP MN1 MPG MSMO1 MTMR14 MTMR4 MX1 NAGLU NBPF14 NDRG1 NEFM NINL NR1D2 NRP1 NSDHL NTPCR NUDT14 NUP42 OAF OSBPL1A OSBPL6 PAK1IP1 PAMR1 PAPLN PARP6 PCCA PER3 PHACTR1 PIK3C2A PIP4K2A PLCL1 PLSCR1 PNPLA3 PNPLA8 PPARG PPM1H PPP1R3E PRDM16 PRXL2A PTPRR QDPR RAB3A RASD2 RDH13 RGS14 RGS4 RHEB RIMS2 RNF114 RNF14 RNF144A RNF168 RORB SAP30L SAT2 SCG2 SCML1 SCPEP1 SH3PXD2B SIL1 SIPA1L2 SIPA1L3 SIRAL2 SLC11A2 SLC17A5 SLC19A2 SLC1A3 SLC25A12 SLC25A33 SLC25A37 SLC25A5 SLC35F5 SLC4A10 SLC4A4 SMIM3 SNCG SNX9 SPPL3 SQLE SREBF2 ST7 STAT2 STON2 SYF2 SYNPR TEFM TEX264 TGFB1 THNSL1 TLE1 TM7SF2 TMEM116 TMEM144 TMEM51 TNRC6B TRIB1 TRIM45 TRIM69 TSC1 UBQLN2 UQCRFS1 USP24 USP32 USP54 UST VPS41 WARS1 WDR12 WDR86 WDSUB1 XYLT1 YBX3 ZBTB43 ZHX2 ZIC1 ZNF106 ZNF44 ZNF490 ZNF516 ZNF557 ZNF844

Column: 41467_2025_62995_MOESM6_ESM.xlsx-Figure_S7A-Overlapped_genes_20_genes
Genes (20): ABCA1 ARPP21 ATP6V1C1 DENND4C FADS2 FRMD5 HSD17B14 KCNMA1 MLPH P2RX7 PFKFB2 PGRMC2 PPP1R3B RAI1 SCARB1 SCD TGM2 TK2 USP36 ZMIZ1

Column: 41467_2025_62995_MOESM6_ESM.xlsx-Figure_S7C-Upregulated_genes_in_human_microglia_treated_with_CM_from_Aβ42-treated_primed_APOE4_astrocytes
Genes (32): APOE ATP5ME AVPI1 CHCHD5 CRIP2 CYP26A1 EGR1 FBLL1 FBXL15 HSD17B10 HYAL2 IFI27L2 JOSD2 LFNG MRPL53 MRPL55 NDUFS7 PGP PNMT POLR2L RPS21 RPS28 SDF2L1 SF3B5 SIGIRR SIVA1 SPRY2 TMEM39B TMEM54 TRAPPC5 TSPAN4 TUBB2B

Column: 41467_2025_62995_MOESM6_ESM.xlsx-Figure_S7C-Downregulated_genes_in_human_microglia_treated_with_CM_from_Aβ42-treated_primed_APOE4_astrocytes
Genes (79): AKAP9 ALDH1L2 ALG10 ALG10B ALMS1 ANKRD18A ANKRD36 ANKRD36B ANKRD36C ASPM ATAD5 ATRX BDP1 BLTP1 BMPR2 BRCA2 BTBD8 CCDC88A CD109 CEP295 CMYA5 CPLANE1 DGKH DYNC2H1 EIF2AK2 FANCB FKTN GAN GLIS3 GUCY1A2 HELZ HIVEP2 HMBOX1 INO80D ITGA2 KNL1 LCOR LMBRD2 LNPEP LPP MARCHF1 MEIS1 MGA MMAA MYO9A NAIP NCR3LG1 NFATC2 NHLRC2 ONECUT2 PANK3 POMK PRTG PTAR1 RICTOR RIF1 SACS SKIL SLC4A7 SLC7A11 SLX4IP SOCS3 TBC1D19 TTBK2 UBN2 UTRN VGLL3 VPS13A VPS13C ZBTB20 ZBTB37 ZC3H6 ZNF141 ZNF154 ZNF292 ZNF449 ZNF460 ZNF573 ZNF91
